Paper: PMC11300051
Gene lists read by software from the paper's tables and supplementary files (Rummagene). Names were converted to human gene symbols, whatever the organism studied; row order is not kept.

Column: PRM2024-2437396.nxml-Table_2-Gene
Genes (5): PRKG1 GAPDH TRPA1 NOS1 TRPV1
